Paper: PMC10597932
Gene lists read by software from the paper's tables and supplementary files (Rummagene). Names were converted to human gene symbols, whatever the organism studied; row order is not kept.

Column: 12672_2023_790_MOESM2_ESM.xlsx-Sheet1-Table_S1_The_48_differentially_co-expressed_genes_in_the_Venn_diagram; 12672_2023_790_MOESM2_ESM.xlsx-Sheet1-Unnamed_1
Caption: Additional file2 (XLSX 12 KB)
Genes (48): ADAM9, BFSP1, CD24, DCTPP1, DERL1, ELOC, EMC2, EPHA3, ERVV-1, GDI1, ITFG1, LRP11, MRPL13, MTDH, NCOA2, OSTM1, PELO, PGK1, PLPP2, PSCA, PTPN3, QRFP, QRSL1, RTL8B, SLC25A32, SLC6A3, TBC1D10B, TBC1D12, TBC1D14, TBC1D19, TBC1D23, TBC1D24, TBC1D5, TBCEL, TBP, TCP1, TMEM31, TMEM65, TPD52, TRIM25, TRIM4, TRIM67, VTA1, XPOT, ZDHHC14, ZDHHC16, ZDHHC23, ZDHHC9
